Paper: PMC2935094
Gene lists read by software from the paper's tables and supplementary files (Rummagene). Names were converted to human gene symbols, whatever the organism studied; row order is not kept.

Column: rstb20100004.nxml--regions
Caption: with each having a worldwide sample of greater than or equal to 60 chromosomes (**table 2**)  TMRCA and PMRCA at 37 genomic regions. The results of the first 10 loci are taken from Takahata et al. (2001) and Satta & Takahata (2004) and those of the next eight loci are taken from Hayakawa et al. (2006), Zhao et al. (2006), Kim & Satta (2008), Patin et al. (2006), Barreiro et al. (2005), Fullerton et al. (2000), Cox et al. (2008) and Yu et al. (2002)HFEHBBECPEDNMC1RHBAZFXXq13.3MAOAmtDNACMAH6p22ASAH1NAT1CD209APOERRM2P4DACH2ENO1MAD2L2ODC1ATOX1MAPK9RAD1SEPP1VNN3MSH5PEO1PRDX3CSKDUTTGFB1I1EPXPLCG1SPO11GABPATBX1
Genes (31): MC1R, TGFB1I1, TWNK, RNASE2, DACH2, RNASE3, PLCG1, ASAH1, MAD2L2, SELENOP, RAD1, MAPK9, SCN2A, ENO1, TBX1, ATOX1, APOE, DUT, PRDX3, MSH5, ZFX, HFE, SPO11, ODC1, EPX, MAOA, CD209, GABPA, CSK, HBB, NAT1
